Paper: PMC7523021
Gene lists read by software from the paper's tables and supplementary files (Rummagene). Names were converted to human gene symbols, whatever the organism studied; row order is not kept.

Column: Table_4.docx-0-Name; Table_3.docx-0-Gene_Symbol
Caption: Details of the topological properties of the networks in **Supplementary Table S4**  Click here for additional data file
Genes (63): ACHE, ADCY5, ADRA1B, ADRB2, AKR1B10, ALOX5, ATP2A1, BCL2, BIRC2, CA2, CBR1, CCR6, CHRM2, CHRM3, CHRNA4, CHRNA7, CNR2, CXCL8, CYP2A6, CYP3A4, EDNRA, EDNRB, EGF, ERG, ESR1, F2, F2R, F7, FABP4, FASN, FKBP5, GLB1, GSK3B, HPSE, HSPB1, HTR2A, IFNG, JUN, KDR, MAP2, MAPK14, MMP1, NOS1, NOS2, NOS3, NR3C2, PIK3CG, PIM1, PLAA, PON1, PPARG, PPP3CA, PRSS1, PTGS1, PTGS2, REN, SCARB1, SCN5A, SFRP1, SMAD3, SPHK1, TNF, TP53
